Paper: PMC9804328
Gene lists read by software from the paper's tables and supplementary files (Rummagene). Names were converted to human gene symbols, whatever the organism studied; row order is not kept.

Column: HIS-81-661-s001.xlsx-Supplementary_Table_1-Unnamed_1
Caption: of the mutations of 409 cancer‐related genes in cases 1X‐14X are reported in Table **S1**  Table S1: List of somatic and germline mutations identified in samples 1X to 14X  Click here for additional data file
Genes (22): ATRX, PIK3CA, CIC, KMT2C, TP53, BRAF, PIK3R1, NF1, TPR, SUFU, RB1, MTR, CDH2, DNMT3A, CDH1, ATR, PIK3CD, PTEN, EP300, AFF1, MTOR, PRKDC
